Source: Rummagene, which extracts columns of genes from supplementary tables. Genes are given as human symbols even where the study used another organism, and not in the table's order.

Genes (6): CARM1, PRMT1, PRMT3, PRMT6, PRMT7, PRMT8
Column: main.nxml--Enzyme
Caption: PRMT2 titration against PRMT3-8 with calf thymus histones as the substrate (Fig. 6 and **Table 2**)  PRMT methylation activity towards calf thymus histones ± PRMT2H1PRMT1PRMT3PRMT4cePRMT5PRMT6PRMT7PRMT8

Paper: PMC10692916
